Paper: PMC9404356
Gene lists read by software from the paper's tables and supplementary files (Rummagene). Names were converted to human gene symbols, whatever the organism studied; row order is not kept.

Column: mmc9.docx-0-Predicted_target_gene
Caption: _Supplementary_Table 5
Genes (44): NEK10, LCOR, ARHGAP21, ARHGEF12, RICTOR, MIPOL1, IL15, NDP, MITF, PRKACB, YPEL2, JMJD1C, MYBL1, PDPN, TFRC, MYO5C, PTPN3, LYPD6, ABL2, ECE1, MOB1B, RECK, HOXB6, SH2D1A, TAOK1, CAMK2N1, RADIL, NBEAL1, RASA1, MIGA1, P2RY13, SYNGR2, SPIN1, HMCN1, AKR1B10, HEYL, HIF3A, RGS17, NFATC2, SPTSSB, COPS9, PRELP, HMGA2, DST

Column: mmc4.docx-2-mRNA
Caption: _Supplementary Data
Genes (6): TAOK1, MOB1B, LATS1, MOB1A, TAOK2, LCOR
